Paper: PMC4346158
Source: Rummagene, which extracts columns of genes from supplementary tables. Genes are given as human symbols even where the study used another organism, and not in the table's order.

Column: v1.xml-Table_2-Soluble_factor
Genes (10): CCN2 DKK1 EGFR HGF IGF2 MMP1 MMP9 SHH SPP1 VEGFA
